Paper: PMC7819312
Source: Rummagene, which extracts columns of genes from supplementary tables. Genes are given as human symbols even where the study used another organism, and not in the table's order.

Column: 42238_2019_Article_14.nxml--Symbol
Caption: all three dilutions or by two of three dilutions of cannabis oil extract (Table **4**)  Evaluation of up-regulated GOIs using the DAVID functional analytical toolCOPD/ AsthmaCCL22CSF2IL1RL1IL4IL13RA2IL17APPARGTSLP
Genes (21): ADRB2 AREG CCL5 CLCA1 CMA1 EPX FOXP3 IL13RA1 IL33 IL3RA IL4R IL5 LTB4R MAF MMP9 PMCH POSTN RORC SATB1 STAT5A TNFSF4

Column: 42238_2019_Article_14.nxml--Gene_Symbol
Genes (8): CCL22 CSF2 IL13RA2 IL17A IL33R IL4 PPARG TSLP

Column: 42238_2019_14_MOESM1_ESM.docx-0-Symbol
Caption: were used according to the manufacturer instructions (Qiagen, catalog number PAHS 067Z, product number 33023**1**)  Additional file 1: Table S1. Symbols and descriptions of respiratory genes used in pathway-focused PCR arrays
Genes (84): ADAM33 ADRB2 ALOX5 AREG ARG1 BCL6 CCL11 CCL17 CCL2 CCL22 CCL24 CCL26 CCL5 CCL8 CCR3 CCR4 CCR8 CD40LG CHI3L1 CHIA CLC CLCA1 CMA1 CPA3 CRLF2 CSF2 CSF3R CYSLTR1 EPX FCER1A FOXP3 GATA3 ICOS IFNG IFNGR2 IL10 IL12A IL12B IL13 IL13RA1 IL13RA2 IL17A IL17RB IL18 IL21 IL25 IL2RA IL3 IL31 IL33 IL33R IL3RA IL4 IL4R IL5 IL5RA IL9 KIT KITLG LTB4R MAF MMP9 MRC1 MS4A2 PDCD1 PMCH POSTN PPARG PRG2 PTGDR2 RETNLB RNASE2 RNASE3 RORC SATB1 SIGLEC8 STAT5A STAT6 TBX21 TGFB1 TNFRSF4 TNFSF4 TPSAB1 TSLP
